Source: Rummagene, which extracts columns of genes from supplementary tables. Genes are given as human symbols even where the study used another organism, and not in the table's order.

Genes (7): C12orf57, C2, C3, C5, C6, C7, C9
Column: MBO3-14-e70133-s002.docx-5-CWPS_typesubtype

Paper: PMC12599335
